Paper: PMC13168177
Gene lists read by software from the paper's tables and supplementary files (Rummagene). Names were converted to human gene symbols, whatever the organism studied; row order is not kept.

Column: Table_1.xlsx-Supplementary_Table_ROC-Protein; Table_2.xlsx-normalized_data-Protein_name
Genes (1200): ZNF384, NKX2-2, PTPRO, FUT2, BRIX1, PELO, TRAPPC9, MRPL3, NPSR1, SMIM15, MYOF, MAGT1, NYNRIN, RNF111, EPB41L3, PRR20E, SPAG4, GRID2IP, UBIAD1, CXCL16, KLHDC7A, STRN, LBHD2, ERCC3, C12orf60, ZSCAN32, RGS8, BANK1, CHGA, PRR23B, TMEM33, STT3B, NAA30, WFS1, TRABD2B, NEU3, DEGS2, EFCC1, NTSR1, GFI1, DHX35, RAX, TMEM270, STRADB, TEX261, ATP6V1G2, PPIE, GRAMD1A, DUSP7, OR13A1, TPM2, LIN7A, SIRPG, NFE2, MAD2L2, PHC1, EXOSC4, HDAC4, HHAT, PDE4A, ZBTB22, SIGLEC16, NCLN, CCDC160, SIAH2, QSOX2, KIFC1, LCE3B, PRSS3, ZSCAN9, ABCF2, TOX3, PDZD9, DNMT3A, LRCH2, CCDC38, UQCC3, CBY2, IFNL3, OR2T3, C1orf226, SNX10, VCY1B, CCDC14, FAM32A, LMNA, PTPRCAP, FAM193A, MAPK13, PGAM5, NGRN, DFFB, SACK1B, FOXD3, CYP2F1, DOK7, SMIM23, MEIKIN, ARMH1, ZSCAN1, TENT5B, TULP3, CEACAM3, FCGR2C, KRTAP20-2, GLI2, ZIC2, DCDC2, MTSS1, PLEKHM3, IFITM1, CCDC157, PSMA7, PAK3, TM4SF18, FOXM1, FOXL1, TRIM21, NOVA2, KIF25, DENND1B, ABTB1, EFHB, PRAMEF15, PRL, CHODL, TFIP11, FOXP2, NDUFAF5, PRCC, TLE6, MRPL43, OR10P1, SCGB1D4, CCDC89, TJAP1, ZBTB32, EVA1B, ZC3H14, TFDP3, MSH5, FAR2, NEIL3, FAM174A, HBA2, FXN, TMEM239, ARHGEF16, GCC1, KIRREL3, CCDC15, TBP, ALG2, QPRT, ST3GAL2, SFXN5, ITGAE, ALG11, PTAR1, CHRDL2, MRPL24, PDLIM7, POLR3D, KCNA3, KDM2A, PLCXD1, ERP44, SYTL4, EGR2, SNAPC2, SLC22A15, ST7, OLFML2B, GML, CLEC14A, DISP3, HAVCR1, KAT2A, PCDH8, MGST3, RUNX2, RGS19, TLE4, KIF24, PARM1, IL15RA, BNIP1, NARS1, MAN2C1, RNF208, KHDRBS3, PIGC, COL11A2, GDF2, CYP4Z1, KLC4, RBFA, RBM47, GRAMD1C, NEK2, SDR39U1, STEEP1, RBM14, PDPN, ELF2, CCDC27, OGN, GPR155, NUFIP2, BRPF3, NALF1, ARAP3, SCP2, FBXO46, FBXO32, PELI1, SSX2IP, ZMYM5, SFTPB, PER1, CCDC34, CEP112, ACKR1, GOLPH3L, PAXX, TMEFF1, SIX3, ADHFE1, PMM2, CNTROB, SNTB2, COPS6, CENPT, KIF20B, ZNF507, CTBP1, TMCC1, WDR45B, CCDC121, MAP6, MEPE, KLHDC7B, CCDC30, CBX2, SCAMP5, ZNF623, HBEGF, TAB3, PRDM8, SLC35A5, CXCL6, ZFYVE27, GTSE1, FOXP1, ANKRD30A, BHLHA15, NLRP12, TFDP2, RELT, TDP1, SOWAHD, ANO1, SPRYD7, ADAP2, THSD7A, NAT1, CRLS1, WIPF2, RASGRF1, MLLT11, RTL8B, LANCL2, TMEM17, MPP3, TMIGD1, ADPGK, PHYHIP, PPM1K, DUSP8, ARMCX2, RAB7B, GPR37, KIFC3, NR2F1, CCDC186, NAIF1, TOX, TPRKB, COL28A1, NFATC2, MAP7D1, OR2B11, RSPH9, STON2, ACER2, ZSWIM9, CACNG8, SNRPN, MNMIP1, PIERCE2, PRKAB2, SCGN, SACK1H, PIK3IP1, ZNF541, SSH2, DMAC1, TTC19, TCEAL9, MPV17L, TMEM161B, GALNT16, PMS1, POMGNT2, GRIN3B, ACYP1, RILPL1, ZSWIM6, XAB2, GPR52, SOX12, MAT2B, PRR5L, BEND7, ASIC2, MBLAC1, PSPC1, SART3, PUS7, CD200, IL15, SARDH, GAS2, TMEM47, ATG13, ZNF880, TNNT2, THTPA, SMARCD1, SRF, DNAI1, USF2, PHKG1, PLPP1, ENY2, ANGPTL3, SGCZ, TRIM29, VENTX, SYT10, CXCL17, SLC7A6OS, HERPUD1, TMEM220, LNX1, MAFA, JUNB, SPCS2, GDPD4, HOXD10, CDKN2AIP, PTPRN, COMMD1, TRPV4, MED26, PTCD1, ZCCHC9, TRIM64C, MAN2A2, LITAF, LARP4B, COLEC12, MYC, XCL2, KIF5C, MBIP, RNMT, SIK2, AZU1, OR5AU1, LMOD1, SCAF4, ST6GALNAC1, TRIM7, MRGBP, MYH3, FAM216B, GCOM1, EIF4G1, GRAMD2A, TBX22, MARVELD2, ZNF688, ST3GAL6, CAAP1, LAMP1, PELI2, OR56A1, FCER1G, CXorf49, ZNF506, KCNJ14, NATD1, CLIP3, IRGM, PCDHGA12, SCML2, MDP1, OR51M1, PIGH, BBS10, MYO1F, IFITM5, EYA4, KIAA1191, CDK5RAP3, ZNF253, GPR160, SLC14A1, GPR135, POMGNT1, DLEU7, EGFLAM, FAM181A, ZNF710, PACS2, FBXO31, RHOXF1, MAMLD1, ABCC12, HCFC2, COL5A1, OXNAD1, FOXD4L6, SUGP2, PDLIM1, GPR88, NLRP11, CISD3, LRRC47, TRIM71, STX1A, ARHGEF19, JUN, MAST1, ALG10, RBM25, ALDH9A1, ZW10, RIPPLY2, FLRT3, HCCS, RUFY2, OR1E2, MEN1, BCL2, TPM3, SLC5A5, EPC1, COX4I1, OSGIN1, ERMN, BCL7B, AKAP3, SRPRA, GOSR2, SNPH, SIGLEC14, FBXL14, TEKT4, GMNN, AAMDC, IFNGR1, IFNGR2, STMN1, NKX2-6, FKBP1A, ZNF138, ZSCAN12, TMT1A, ZNF184, GARIN5B, GATAD2A, PPP1R10, CIBAR1, TTLL7, NHSL1, ZBBX, KANK3, SNAPC1, RAC1, EMCN, LYPD3, ABHD12, PARP11, KCNK5, RBPJL, HGS, CCR7, GALNT17, ARMCX6, PADI3, POLE4, BMP6, TLL2, POLG, SUSD6, CDC25C, PARD6B, PDYN, ADCY6, SMARCAD1, SKOR2, PDE4B, SMIM11, IP6K1, ANO7, HECW1, NECTIN1, AK2, CCDC183, CATIP, CD5, LCP2, RAB22A, PLEKHG4B, HGF, MYH2, C15orf40, CC2D1B, LYPD1, ALOX5AP, ZYX, SPEM2, MNT, MAP3K20, LHX2, RIMBP2, XRCC2, MLPH, EN1, JPT1, MZT2B, ACTR8, FAM178B, CRACR2B, RAD17, GALNT15, TBC1D9B, RNF220, AGRN, LIPN, KRT24, MAD1L1, ADPRS, PRRX1, TRIM49, SLC12A8, P4HTM, PHF12, ARHGAP22, GPR137B, TAF11, NPTXR, TRPM3, RPP25, RPA3, EPCAM, RDH8, STARD3, SWAP70, L3MBTL4, SALL3, CALD1, TICAM1, ZNF445, IL18, NBEAL2, HYAL1, RLN2, TRIM55, PTF1A, MAGOHB, WBP2, COX7A2, HSPE1-MOB4, PDLIM5, CPEB3, SOCS7, SYCP1, NLRC3, SSX4, KLHL36, CDCA2, FHIP2A, SOX9, ANKRD46, CDIN1, REEP4, STBD1, PXK, UCKL1, SLC16A2, TAF3, C8orf88, FBF1, RNASE1, DGKK, ZBTB3, GALR1, PPP1R13B, SPINK4, VEGFA, ZC3H3, TOR3A, BAG1, ARPC5, AVPR1A, SEBOX, SOX5, NAA60, TMEM223, ACTMAP, PCSK1, GTPBP10, PDX1, WIPF1, DNAJB5, GRM8, ADK, SHISA9, NIPAL3, AGAP2, PRKCZ, RBMS3, TAF9, AIRIM, ANO2, PRKCB, TTK, YME1L1, GJA4, SOX13, PRPF18, TSPOAP1, SLC34A3, PCSK2, TRAPPC6B, CDRT15, TGM1, KDM4A, ARHGAP25, NCOA4, BCL11A, RPRD2, GGT7, GPC5, TBX20, TJP3, MMP20, COL26A1, PIP4K2C, SIRPB2, RPH3A, PTCHD3, SH3GL3, CENPI, OLR1, TEX29, CTNND1, CFAP418, TRIM65, C1QTNF9, MAN1C1, DKKL1, ACVR2B, TOR4A, BTK, WFDC5, SHMT1, CD22, PDCD1LG2, DENND2C, IL16, PRKAG2, DYRK2, MRPS31, JARID2, ERVFRD-1, PRAMEF2, SEMG1, GPAT2, TAPBP, CDK15, OMA1, ZNF562, TNFRSF10B, OXCT1, THAP5, NBPF8, RAB2B, ARHGEF1, SYNDIG1, BCAR1, TAP1, SH2D6, LHX8, ZBTB10, NBPF6, SIGLECL1, ELK4, RPS24, EFEMP1, EPAS1, HAPLN2, DMPK, SLC11A2, SFXN1, EXOC2, HDDC3, GGT5, MYBBP1A, TCN2, NOL8, ZMYND15, FLAD1, CEP89, DKK1, C5orf52, CLNK, KLHL34, MAP9, PLD5, PNMA2, FKBPL, CX3CL1, CCHCR1, PIGZ, C1orf116, CDC42EP5, PTAFR, USP25, PIGA, SYNPO2L, PDIA3, MUC21, MAGEE1, FSCN1, COX7A1, CDC50B, NDUFV3, TPGS1, TNFRSF6B, KAZN, FOXK1, BCOR, SUSD4, OR2A14, DEFA1B, HDAC5, CFL2, TBX2, FAM20A, FATE1, HPD, PHF20, MBOAT4, OR1D2, OR5L1, IPMK, DHX34, PPHLN1, TMX2, FOXK2, PCLAF, HYLS1, TCEAL8, PRB2, PLEKHA1, RIMKLB, ENAH, URAD, WDR82, BAZ1A, SMOC2, SRSF9, MED20, SLC16A10, SHF, SYBU, PLEKHO2, C12orf43, FOXD2, SYTL2, DRP2, CCDC187, SNX33, FAM161B, KLHL11, CCL3L3, C9, DHX9, RFFL, FCHSD2, CNN1, SPSB1, DLX6, PCDHGC4, ARVCF, PRR23D1, NEDD8-MDP1, RBM34, LGI1, IHO1, TBC1D22B, OLFM2, SHB, RPP38, DHODH, BEND5, A2M, FBXO45, CIRBP, MGME1, LRRC10, PRDM11, CTU2, CLEC7A, VCF2, IER5L, YES1, RABL2B, PDZD7, IL17RB, SAMD9L, GLT8D1, CWC15, RPRD1A, SUGP1, SKAP1, UBAP1, MED30, GJA5, ZNF687, DLGAP1, LTA4H, IRAK1BP1, BHLHA9, LILRA5, JAM2, HOOK1, C1orf210, TPST2, ITPRIPL2, FBXO16, APOA1, NLRP10, OR4E1, ACTL6B, DDX11, NGFR, KCP, APLP2, TREM1, PHKG2, PRRC2B, ZNF354C, TOP1MT, SDC2, CTAGE6, INSYN2A, KAT2B, SLC5A10, EFNA4, TSC22D3, UBE3B, AADAC, MEX3D, NFYC, IQCE, XRCC1, HABP4, CTTNBP2NL, TNRC6B, SIGLEC10, GRAMD1B, SIGMAR1, ACSM4, FMN2, CC2D1A, POLD3, CBX7, AMER2, ZBTB12, NDP, TXNDC2, PRG3, DYNLT4, PTPN11, ANK1, HYAL3, LCN10, DYNC2I2, THAP7, SNX21, KRT35, OPA1, ETV3L, COL16A1, PARN, CBARP, FTSJ3, HIRA, SIRPD, ARMC8, RFTN1, IKBKG, OPRPN, OR4D10, OR4D1, MTHFD2L, NDUFC2-KCTD14, MTA1, CUEDC1, ELL2, ZEB2, BRMS1, PUS7L, VPS25, FARP2, FOXD4, HOMEZ, RBM20, GSK3A, PIGN, CGNL1, TIPRL, MTFR1, NPLOC4, SLC23A1, CFAP184, CEP120, OR6B2, HCFC1R1, IFT74, FGL1, ZCCHC18, ECI2, PER2, GARIN4, S1PR3, TDG, OR2J2, CREB1, BRSK2, ELFN1, CHMP4B, SAMD1, IQCJ, ANAPC10, PELI3, SMOC1, SLMAP, CCNI2, KIF4A, MRC2, MTERF3, HMGCLL1, FOXL2, HES5, TMEM121B, TMEM71, TXLNA, MITF, PDRG1, AGAP3, RASSF1, ARK2N, ZNF414, ARG2, ZNF280B, SHLD2, ASXL2, SAXO5, PLEKHD1, NDEL1, FAM222A, CHST12, SCAF8, PRB4, SRRM4, CTAGE1, SOX30, PFKFB1, MICAL2, KIAA1549L, TRMT11, TMUB1, KCNMB2, CCDC159, HIF3A, PNPLA7, KRT36, LPIN1, P3H2, ZNF518A, TRAIP, TFEC, CEP63, TRIM39, IQSEC1, FNBP4, SCMH1, PRMT2IP, OARD1, DNAJC11, GOLT1B, MBD4, CRAMP1, AMBN, GNAS, CCDC28A, CREB5, SULF2, MBP, KIFC2, FRG2C, CHRD, FOXD4L3, RB1, CIITA, TECPR2, KIZ, FBXO38, ILF3, EOMES, HIKESHI, RFX1, SMTNL2, RUFY3, HS3ST4, TGFB2, FLT3LG, DCAF4L2, DENND6B, SYNGR2, KCNE1, CIC, SLC23A3, PLEKHB2, EFS, HDAC9, DEAF1, ICAM3, CSF2RB, CCDC170, SMARCAL1, LAG3, ITGA5, NCOA3, ZNRF3, MRPL14, TNFRSF1A, WDR37, CEP97, TCF7L2, DRD2, USHBP1, CGN, GAB4, SPINK8, DENND1A, GCM1, TRIM15, PPIL2, NACC2, ACTL7A, FRG2B, LGALS9, P2RY4, DMAC2, CCDC7, B4GALT6, KCNK1, BCS1L, RSPO1, TRNT1, NKRF, SLC25A44, RBM19, TCF15, G3BP1, ZNF395, DCLK1, KDM4C, JCAD, HMMR, ALDH8A1, CCDC13, ASTN2, ARHGEF10L, MTIF2, PODXL, CPLX2, AFG1L, TRIM72, OR1A1, JAG1, MSX1, PLEKHG7, ACOT2, CDC42EP4, TMEM208, SHANK1, NCOA1, WDR13, MTA3, RASSF8, CPLX1, AMPD3, MATCAP2, ICOSLG, BFSP1, PHF19, CADPS, PRH2, PNPLA1, VRK2, SCAND1, HIRIP3, GNAT3, OBP2A, TP53, TRIM68, PDIA6, TTF2, ZP3, GIMAP2, INSR, MXD4, THAP12, NPEPL1, CAPN15, CCDC85C, FAM186B, TEX14, MATCAP1, NAB2, ATRAID, RAD51AP1, TMEM79, CENATAC, TBC1D17, ADAD2, MYCBPAP, SLIT1, ASF1B, IL23R, ASB2, TMEM45B, AKR7A3, SLC11A1, COX20, GMNC, STUB1, CFAP45, DDX23, AMOT, C8orf89, TRPC7, TMPO, VANGL1, LIN52, TELO2, ARID3B, FOXL2NB, PNISR, SRGN, SPEM1, NKD2, C19orf84, LBX2, ANXA2R, RNF207, CEACAM18, ZNF43, C8A, PMS2, CARD6, CITED2, GRM4, MB21D2, IRF2, CDC73, TPM4, LMO7, COX14, ZNF572, ZNHIT2, CASS4
